Paper: PMC7600409
Gene lists read by software from the paper's tables and supplementary files (Rummagene). Names were converted to human gene symbols, whatever the organism studied; row order is not kept.

Column: sensors-20-05734.nxml--Speed
Caption: fault modes. The detailed information on various faults of rolling bearings is shown in **Table 1**  Detailed information on various faults of rolling bearings900 rpm, 1800 rpm, 3600 rpmC2C3C4C5C6C7C8C9
Genes (7): C5, C6, C9, C4A, C2, C7, C3
